Paper: PMC4934875
Source: Rummagene, which extracts columns of genes from supplementary tables. Genes are given as human symbols even where the study used another organism, and not in the table's order.

Column: pone.0157408.s002.xlsx-BBC_M3-Square
Caption: shellfish samples listed by quadrant and layer, respectively, are available in the Supporting Information **S2 File**  Full faunal and shellfish specimen lists by excavation quadrat.(XLSX)  Click here for additional data file
Genes (8): ARHGEF15 ATP5PF C6orf47 CLIC1 DIO3 F5 GPANK1 HMX1
